Paper: PMC8758693
Source: Rummagene, which extracts columns of genes from supplementary tables. Genes are given as human symbols even where the study used another organism, and not in the table's order.

Column: 41598_2021_Article_4453.nxml--Genes
Caption: hDPSCs were plated at a concentration of 2.0 × **1**  Primer sequencesβ-actinVEGFRUNX2ALPOCBCL9AXIN2TCF1
Genes (6): RUNX2, HNF1A, VEGFA, AXIN2, BGLAP, BCL9
